Paper: PMC10128025 (part 2 of 2)
Gene lists read by software from the paper's tables and supplementary files (Rummagene). Names were converted to human gene symbols, whatever the organism studied; row order is not kept.

Column: mbio.00107-23-s0007.xlsx-CA14314_inf_vs_uninf_FDR_0_01-GeneID; mbio.00107-23-s0007.xlsx-CA14314_inf_vs_uninf_FDR_0_01-Gene_name
Genes (1123): NPLOC4 NSMCE4A YEATS2 ADGRF4 F3 PLOD2 FAM162A CGAS BAIAP3 ST3GAL4 AKT1 ZNF114 EXOC3 MTERF3 NUP93 ABCE1 FAXDC2 RNF141 RSPH3 CITED2 ILF2 LRP8 RECQL4 TXNIP SERINC1 PGK1 ANKRD52 RHPN2 VIM CARHSP1 SCAPER CNTROB CD72 DGCR8 AIMP2 GPR146 PMM1 CPSF2 SIGMAR1 COL7A1 FRAT2 CFAP96 CDA TIMP3 ALS2CL NISCH NPIPB5 IER5L MICALL1 RBBP4 PKD1L2 ESRRA TGM1 POLR2J2 MRPS16 WARS1 CLEC2B ZNF841 CHRNB1 DARS1 SAMD4A CHORDC1 TBX19 SNN TRPC1 MKNK2 RORA RANGAP1 PNCK OTUD1 SP100 MID1 CLK1 SH2D3A FLCN NFIC CRTC3 ZNF431 HDAC9 BRD10 SMC1A YPEL3 ZMYND8 MAPRE1 PLEKHG2 ARK2C ALDOC MRPS26 PLOD1 CNOT9 B4GALT2 ARL4C NDUFS8 AIFM1 HACD3 ATF3 ZMAT3 RRP36 TANC2 TNFAIP3 EEF1E1 PARP1 TTC13 WDR5 KPNA3 SPAG4 CDK19 LRP5 KIFC3 SAE1 BMP1 OBSCN CBX6 DYNC2I1 ADA SLC38A5 CDC42SE1 CEP170B SRSF7 PSMD1 RNH1 TSC22D2 AKIRIN1 CD109 SH3TC2 MOB3A POLR1A BNIPL HACL2 HNRNPAB CDC20 ATE1 TMBIM1 ZFYVE19 WNK1 PDK1 CYP4F3 RCC1 CDC25A MRPS10 TMEM91 RHBDF2 AHDC1 OFD1 WDR6 PPP1R3B PDXK SLC35E3 ZMYM2 SLC48A1 PC PSMD2 QSOX1 EFEMP2 KPNA2 JMJD1C REC8 TNFRSF21 POFUT2 PROCA1 MED15 GCC2 GJB2 ITGA5 PSMC3 ERICH1 IRS2 CCNE2 NDUFS6 EIF3J URB2 MTOR PCOLCE MIS12 NACC1 ALYREF EGFR PSME2 STK10 E2F1 SLC35B1 POFUT4 TBC1D17 NETO2 NUP42 HMBOX1 MAP7D2 RNMT TMEM45A UBLCP1 MXD1 CHD6 ANKRD36B TRIM35 B4GALT4 AMPD3 SET ZBTB25 LRRC37B HEATR5B POLR2L FADD ZNF292 TPI1 ZNFX1 NIP7 YIF1A ANKZF1 DNAJA1 NPHP3 PGD MTCH2 NPIPB11 KDM3A CAPN12 FLNB PSMC3IP MXI1 AKAP9 PAG1 NDRG1 TRADD C8orf58 WDR77 CDC6 KLF7 H2AZ1 SEPHS1 CAD ICMT RDH11 MSH6 SNAPC5 CERCAM UBE2N EIF4G1 NOP9 KDM5B RELT RASA3 BCAT1 NFIL3 UTP15 PSMA7 AZIN2 HNRNPA0 SLC52A2 LMNB2 TCAF2 ACTL6A ZFYVE1 SAMHD1 PAQR4 ZNF160 SETDB1 GPI TMPRSS4 CCT6A HSPA6 UNC13B CYB5R1 PRMT6 DKK1 PLB1 SYTL3 FABP5 APOL1 CLCN7 PLEKHA4 TNFRSF25 NARF TMEM250 TNFRSF10D ENO2 WFDC10B NPEPPS SAT2 TMEM201 IL33R OXLD1 PCYT2 HNRNPF CALCOCO1 SPDYA PTDSS1 COX6B2 TMEM94 E2F4 ELMO3 POLR3E FURIN HELZ DQX1 PHLDB2 UBAP1 ALDH3B1 ITGB4 HDAC10 CFAP53 TRMT2A PHKA2 COL4A4 EFNA1 GARS1 DKC1 BLNK GOLGA7B WDR59 FCHSD1 PSMD14 ZNF713 ZNF367 AP1S3 SRSF2 FOSB ELF3 FEN1 ARHGEF7 AARS1 WASF2 EFHC1 SNAPC1 YTHDF1 PA2G4 TBC1D16 ANKRD36 TSC1 CAPN3 TUBA1C CEP290 NBPF26 SPINK5 ZMYND19 RNF149 PNRC1 NOP56 MAPKAP1 ANG UGGT1 PPP1R13L HOXA9 TSLIG3B RIOX1 THBS3 FN3K FBF1 PROSER2 MTHFD2 PFKFB4 SEC61G CYCS KAT6B ZNHIT2 HSPA9 FOSL2 KLF6 FRRS1 SLBP EXTL3 PSMC4 FCN3 MACROH2A2 PSMB2 CGB8 DNAJB1 CCDC71 TTC21A KRT17 ZMYND11 SNRPG LRRC14 LDHD CCDC80 TOP6BL NCOA7 NAA40 ATP2C2 SYT7 GMPS BTG1 TAF9B MAML2 NXPE3 UNG ODC1 C6orf141 FOXO3 AXL HTATSF1 MINDY2 FAM13A BPTF HEATR6 RNF19B MCM4 LRR1 PTGES2 PCSK5 AUNIP MAT2A EIF2S1 NAV2 CPSF6 POP5 ZDHHC14 PYGO2 PYCR1 ATG14 MAN2A2 RRP12 ATIC COL5A1 FLG CLDND1 FDFT1 LAMB2 GOLIM4 CDK2AP1 WSB1 KMT2E SLC47A2 MCM3 MIGA1 PCP2 RBM5 GRAMD1A P4HA1 CEL ABCC3 SLC2A1 SNX33 PLA2G6 TNS1 PRKAB2 DENND3 XPO5 AAGAB UPF2 PHF2 EIF4E MTA2 AHNAK2 SEMA4G KLC4 SGSM2 VCP INSIG2 CCT7 MAPKAPK2 LMO4 RANBP1 CLSPN INPP4B TPBG ECM1 PTAFR PPARD LSM10 NR4A1 HK2 PCNX3 NLGN2 AP1G2 PPFIBP1 TGFBI H2AX HSPBAP1 RNF24 ZNF598 KCNMA1 TNFRSF12A STARD7 PPM1G PFDN2 PTPRR ANAPC7 UBE2T PSMD11 NIPA2 ESCO2 HOOK2 ARL4A RALGDS MRPL34 IGFBP3 EGR1 ALG3 FYTTD1 HMGB3 CHSY1 NUDT5 HLA-E SMAD3 ARIH2 PPRC1 WFDC3 CRACDL NOP16 ZDHHC5 TNIP1 PLEKHG3 DUOXA1 GFM1 CCDC88B CBLN3 DHX9 ETS2 XBP1 NEIL1 CHPF2 POLRMT SEC61A1 SRM CEP250 RCC2 SCARA3 GOLGB1 OPLAH STRA6 KIAA1217 C14orf132 MORC3 ATG9B LRRFIP1 PGAM5 IDH1 KITLG AVPI1 HILPDA RFX2 NUCLEOLIN NFIX SRPK1 SALL4 HSD17B10 NDUFAF8 ADCY4 PRPS1 STAT6 NRG4 TRIM56 LRP1 MAZ NABP1 PHF3 ATXN1 MRTO4 GLYR1 SLC60A1 UACA DHCR7 NAA50 TOR1AIP2 HNRNPA2B1 PDCD2 CSF2 RASSF5 BLTP2 ARID3A VEGFA TMEM44 TEDC2 UQCRFS1 MKNK1 ZMPSTE24 RRAS ZNF224 IPO13 SLC27A4 EMP1 EPS8L2 RHBDL2 KLC2 CYREN RIOK3 TRAF7 RICTOR CORO6 CARD14 MT1X SSX2IP DHCR24 PGF MAGED2 SLC39A3 POLR3H DNHD1 SH3BP2 RRS1 KIF1C PCNA TMC4 GDI1 RRM2 CCDC191 ATP6V0D1 MYBBP1A TYRO3 TOP2B SYT8 SELENOI PDLIM4 SEMA4B WDR74 SIN3B UQCC2 MACROH2A1 TIPARP KPNA1 CEP85 LTV1 LRP4 FADS1 PYCR2 SOX4 HDGFL3 DEGS1 TMEM109 NF2 CA12 PDGFB PPP1R3G TRAPPC14 DIS3L ZNF318 TTPAL MYCBP ERH ATP5MC1 MAF ZNF48 DUSP10 HEG1 DDX21 FUBP1 PHF12 PCGF3 LMNB1 FAR1 CCDC28A PRKAR2A TOMM40L NR2F6 IDE UCK2 LPCAT2 SERINC5 ZNF84 ARID4A OGA ARHGAP30 STIP1 PSMA4 USP8 PTPRH ZFP36L1 ANO9 NAA15 AHNAK HMGCR CA9 MBOAT2 KIF5B GOLGA6L2 OS9 CCT5 ADAMTSL4 P4HA2 RTN2 LDAF1 ATR TWF1 GBE1 SACK1B TNNI2 RARA RNASE7 STXBP2 HNRNPR CTSK NR1D1 LEMD1 ARHGEF11 GPATCH4 CAPN15 MPHOSPH8 SLC6A9 UAP1L1 ASAP2 ZBTB2 ATAD3A MAP3K9 TXLNA MAPK8IP3 E2F3 DESI1 RAB8B PGRMC2 LARP1 CEP152 RGS12 SLC27A1 GSPT1 TGFB1 DHX30 STAT2 ABCB9 MIDN PLXNA3 ZC3H7B PSMG3 SRPRA SIX4 UBP1 KDM4B PGP LIMS2 IGF2BP2 AHSA1 SRPRB HSPA4 SEC14L2 CNOT11 GOT1 RASGEF1A COL27A1 DDIT4 PCK2 COL4A3 LOXL2 ATAD3B CLK3 CLK4 KRT79 PRPF19 MRPL20 YWHAB HYOU1 SPCS3 ZNF404 PCSK4 DDB2 KIF18B HDAC7 CLSTN3 GJB6 RFX5 TMEM40 ARLN RBPJ ABCA5 BNIP3 CGB7 SLC75A1 CASP9 TENT5A CUL4B BCKDK AHCTF1 IDO1 STAT1 CTU2 PITPNA CHD2 MYBL2 HSD17B4 ID1 EMP3 SMTN SNX19 GDPD3 CCT3 PTPN11 PPARGC1A PLXNB3 ITGA2B JADE2 MEX3D PNPT1 IARS1 TMEM177 ELOVL6 RNASEH1 DAAM1 ACSF2 TMEM9B DOCK5 ALDOA MIMS1 NAPSA TFRC DNM1L MYADM ARMH1 AGPAT4 PHF5A HOXD10 SDF2L1 ATP2B4 FSTL3 ATP6V0B ZNF746 FHL2 XRCC3 ANGPTL4 GBP1 LPIN3 PSME3 ALPK1 ZNF548 ELOVL5 BNIP3L BLCAP IL6R ASF1A CBX5 COL1A1 EXOSC4 CCNF PPIL1 PYROXD2 MINK1 POLDIP2 NECTIN4 GRB7 GIPR ADM SQLE LSG1 SPRY1 C1QBP NOL3 DPH2 PTPN14 KREMEN1 RHBDD2 LRRC59 CASTOR2 SDCBP2 CD44 PRSS8 CKB CYB5A UBN1 POGK VPS4A ZMYM6 SERPINE1 CSNK1E FASN PTHLH ANKRD12 KLHL42 SLC71A2 HMGB1 COA7 XRCC5 TOMM40 SFPQ TNS4 RCN2 TCF25 THAP7 PTK2B ARRDC3 RAD52 DAG1 GADD45G FOXA1 PATJ FARSB LRIG2 IVNS1ABP NOLC1 DNASE1 GYS1 EPS8L1 CECR2 HNRNPA3 LGALS1 SEPHS2 DST MNMIP1 NUP188 ULK1 KCTD11 UBQLN4 GDPD2 HLA-B OGFOD1 PTGFRN SACK1A S100A13 TM4SF1 RPS6KA4 ZNF395 FOXK2 ACTR1A DNAAF9 KCNN4 IDH3A TCHP PFKFB3 MRPL3 PFKP SPOCD1 CKAP4 ZNF600 ZNF337 DDX54 RIOX2 COL6A3 CDC7 ATRX G6PD NPL SYNCRIP CCNG2 FNIP1 SLC30A10 ACP5 RFWD3 UBE2G2 FAM111B MCM5 ADRB2 HMGCS1 ACLY DDX5 PTGS1 MTUS1 CLIP3 UTP11 MEGF8 RASAL1 NOL6 MEGF6 KRT14 TMPO TRIM65 UBE2C MTMR11 RAN SLC25A11 CDK18 MCM6 SFXN3 HSPH1 GPRC5A PMEPA1 LTBP4 FAM107B LAMB3 DENND4C MOCOS RSF1 IQGAP3 UBTF SLC25A39 RLF ILF3 WHRN UHRF1 DYNC2I2 BHLHE40 TNNT1 SETD1B DRC11 AMD1 FBXO22 SDCBP PHKG1 PLXND1 FH LSM4 USP13 EFHD2 POLI DYNC2H1 DGLUCY METTL22 EDN2 ACOT11 ISG20L2 EIF5A DNAJB11 MLEC ASF1B ENO1 CRELD2 TRIM28 TFDP1 MAP7D1 PLEKHH2 PAM ABTB1 TUBB4B CLMN NARS1 PREB ZNF558 ASB13 GTF3C6 MYO15B ABI3BP DAPK2 POLR1D TRIML2 IRAK1 KLC3 IFRD2 SEZ6L2 QSOX2 GOLGA6L7 LDHA PPP1R3C ENOX2 OPTN ZNF266 GRWD1 CRIP2 DYNLL1 POU5F1 TRNAU1AP TCEA3 PRELID2 STK24 CRYBG2 CROCC LMBR1L KIF12 MID1IP1 CLIP1 TCOF1 BMP2 TPCN1 IZUMO4 SF3B1 RNASET2 POLR2J3 ERO1A PTPRM TOR3A UBE2L3 DPP6 DUS1L TRIB1 ATP2A3 BYSL RUVBL1 CREBRF EGLN3 KPNA4 DNMT1 SNRPD1 FLAD1 CENPB CYTH2 ARHGAP32 LDB1 MTRF1 SLC6A8 DNAJC9 ACAT2 ZBTB20 MVD TUBA1B ACTG1 TMEM129 FBXO32 TSEN15 SEMA3B TUBG1 PSMA5 PYGL PSMA3 ADAR HMGCL ANKRD37 OSMR FUT3 TMC8 IER2 DCAF5 PLEKHA2 ANXA7 CHAMP1 SERTAD2 DIPK2A TIMELESS YWHAH DENND2C ANKRD18B RAD9A TRAF3 THAP12 HMBS AEN AP1B1 SLC5A6 WDR54 CACTIN PSAT1 MARS1 PPP1R15A TBC1D8 GOT2 FBXL6 HGH1 SPACDR PSMC2 TOGARAM1 RPP25 CTPS1 B3GALT6 EXOC1 SLC26A11 SPOCK2 DUSP5 ABLIM3 NSMAF PPFIA4 CYB561

Column: mbio.00107-23-s0007.xlsx-CA01887_vs_CA14314_FDR_0_05-GeneID; mbio.00107-23-s0007.xlsx-CA01887_vs_CA14314_FDR_0_05-Gene_name
Genes (627): RBM28 GAS6 TNFAIP3 TMEM45A ZUP1 SEC16A MCC ANKZF1 TAF6L ADCK2 AK4 PUS1 TPX2 PRSS8 POLR3E MUS81 ALDH3A1 PTGES TNFRSF14 CLASRP PFDN2 HADHB GLRX ESRP1 ELF1 ATP5MK METTL22 SBF1 TRPM4 PLXNB1 NAA15 EIF4EBP2 FDPS PDLIM1 LTBP4 STAU1 GSTP1 HBEGF ANKRD29 CDC45 FCSK SPINT2 CEP170B LRSAM1 ORMDL1 CUL9 NMT1 HSPA5 KHNYN DYRK2 DNASE2 FLAD1 CD99L2 ADA ATP5MJ E4F1 A4GALT NUP85 COXFA4 ACTMAP RHOT2 TRPC1 ZNF598 NPNT THOP1 VSIR VAT1 SPHK1 DNAAF11 MAOA DENND4B RPS5 TEDC2 SEC22B CCDC107 PPFIA1 FAM219B ADCY7 GALNS ATAD3B IFT172 SLC7A11 GNG4 SLC30A6 ZMYM4 WBP1L GATA3 PCED1A GBP3 LY6D CTSD C6orf132 POLRMT PABPC1L FOSL1 MTCH2 HSPG2 NET1 MTOR SULF2 KMT2D ADGRG6 CAPN12 EMP1 TBC1D15 S100A14 XPO6 LRP8 ARSI EIF3J PPP1CA TAF1C COL27A1 MAPK12 DSG2 DUSP4 LSM7 NBEAL2 UBE2V2 ENO1 UBR4 PIGT CDK10 LOXL2 GOLPH3L SDC4 PABPN1 RBCK1 TSC2 FBXO32 QTRT1 ATF3 CLCN7 NOP53 CSNK1G2 GNS ANXA3 ITGA3 GPAT4 RAN TTC13 NUP210 MX1 CYCS PGK1 RARRES1 BOLA3 FBF1 DKC1 APOL1 HMGCS1 RBM19 FBXO44 CAPG RNF126 CEP55 CLINT1 ACADM DNAJA4 CD74 EIF4E3 CRABP2 EP400 UBE2G2 FBXL6 DCAF6 FHIP2B SHISA5 GNB2 B3GALT6 OSBPL2 NQO1 SNRPD1 IER3 SERINC1 SNAPC4 SLC4A11 NDUFC1 GAMT NAB2 VIM SPAG5 PTPN18 MICAL2 TMED10 EME1 P4HA1 PGP CKAP4 RPL15 ANO6 LPAR6 DYNLL1 CCDC80 HMCES PLIN3 RPSA TMEM101 PNN ATP2C2 CD82 DDX5 AREG MPHOSPH6 ALDOC TXN AKAP12 LDAF1 P2RY6 OLFML2A RPS2 SQOR B4GAT1 HMGCL COL4A4 TMEM94 CERS6 CORO6 TSPAN1 STYXL1 CABIN1 BRF2 RANBP1 DDX60 CDC37 CTSS MVD ANO8 ADGRF1 MZF1 SIDT2 ST13 KCTD15 UNC13B GLUL HMGB1 SLC25A28 DDRGK1 STK24 EEF1E1 ATP6V1H PLEKHG5 TNFAIP2 USO1 WDR90 MED24 PPFIA4 CLIC3 SERPINB2 SMARCA1 H2AC6 FST ZZEF1 RTL8C SLIRP FASN UACA LARP1B RTP4 EEF1A1 GBA2 SLC16A2 EXOC4 ATP5MC3 MROH1 SH2D5 SNTA1 PCNT PYGB COX7C WDFY1 CALML5 HPS4 DRAP1 SAXO4 CLDN4 DPH7 ODC1 LAMP1 SACK1A C21orf58 ALPG PRXL2A ING4 DNAJC11 GSN RPL13A TTC22 B4GALT2 TENT4A ID1 ACAP3 ARHGEF4 PARP2 BCL11B ARF3 ATXN10 IPPK SPPL2B PRMT1 PSAT1 AOC1 UGT1A10 SMG5 FSTL1 CEP70 WFDC3 TBL1XR1 CLCN6 TMEM259 DMPK DGKQ TRMU KIFC2 CTSK NDUFB3 HDAC7 SCEL LIPA TOP3B ENTPD6 PYCARD RPS3 POLR2K ZNF692 RIPK4 KNOP1 ENO2 AKR1A1 IGHMBP2 OPLAH ATG4B CNGA1 POLE SUMF1 ATN1 MRPL50 RAB34 SERPINE1 PIGZ LRRC14 PRDX5 AKT1 AHCYL1 DHRS3 NEK11 TMBIM1 PDCD4 DBF4B E2F4 GM2A COPS2 ZNF276 NECAB3 DAZAP2 RBX1 SNRPE ICAM5 TALDO1 ANKRD52 VWA1 SNRPF ZMIZ2 TRIML2 MBD4 SRSF7 LRG1 TCOF1 TSEN15 TUBB4B ACSS2 HBP1 RFC1 GDI2 GDI1 RANGAP1 ALPP IGFBP6 HNRNPDL PPIL2 DUSP6 RPA1 CYBRD1 MFAP1 PSMG1 PLOD2 COPA PCSK7 MATCAP1 TMEM59 RECQL4 CLU ACLY TMEM53 TLR3 TMEM175 MINK1 CAMK2D SCD HSD17B7 PI4KA SPTSSA PCYOX1 LDLRAD1 RAB25 FANCA PLEKHH1 ERH RCCD1 TOM1L2 CALML3 PSAP PEX19 PNKP POLR2M NAT9 CHTF18 COX15 MOCOS DDX21 SLC60A1 SASH1 GATD1 CORO2A ASB1 PPM1F DUOX1 TONSL TNFRSF12A MAST2 APOL6 ADAT2 FBLN1 TBC1D9B C1orf159 MAFG WDR45B TRAP1 CHMP3 LYPD3 HNRNPAB CDH5 LTA4H CAPRIN2 SRM GPI REXO1 CAMTA2 TMEM143 RTN4R CARD14 SH2D4A CREG1 CIITA LAMA5 NDUFS6 PISD CREB3L2 HGS ALDH6A1 TIMP3 HSF1 SNCG MEGF6 GAPDH DDOST RRM1 XRCC3 PAN2 BST2 PKP4 TSPO TJP3 SSBP3 MAFK EIF2S3 NT5DC1 ANKRD9 STEAP4 RECQL5 FAM193B SLX4 EVPL GALT LIMS1 CCNI MID1 SNRPG UQCC2 SLC4A3 KXD1 MIX23 CCDC57 TNNI2 SYNPO CNTNAP3 SYVN1 MXI1 TRIB3 MAN2C1 RABGGTA ABCA2 NPHP4 ARID3B IVNS1ABP GGA3 LY6E PAM TRMT1 CIAO3 CKS2 TELO2 QSOX2 SGSM2 HEG1 DOCK8 PCNX2 TNFSF10 CCNL2 TBCA GTPBP2 UQCC1 GREP1 APOL3 LSM6 CAPN15 RRP1 UBXN6 IDI1 KAT2A SERINC3 SLC5A6 PSRC1 ANKRD13B CSTB LPIN1 ATXN2L SP100 CDK5RAP3 PFKFB3 EGLN3 CPSF2 TNNT1 RPLP0 ULK3 RPS6KA4 RABGAP1L EIF4B ABRAXAS2 TAGLN2 DCAF15 TBC1D16 MRPL55 HYOU1 ASXL1 KLHL17 BRD8 SFI1 DUSP10 PGGHG CC2D1B EFNA1 ARSA TUBGCP6 LITAF RHBDF1 PARP14 ZNF296 NUP188 SPATS2L MDGA1 NDUFA1 COX6C SNW1 RPL3 PPRC1 RTN3 ATAD3A ACADVL TPI1 ARGLU1 DTX3L BLVRB IDH1 CTSB ARHGEF11 POMGNT1 ARHGAP8 UQCRQ IFIT2 FNDC3A RPL34 ASS1 FGGY HSPA6 PRPF40B ADSS1 PBX1 CDK18 EEF2 PIDD1 DSC2 DUS1L RABGGTB SNU13 CDCA3 EZH2 NCOA4 TMEM167A SNX19 SZT2 RETREG3 HLA-A SUGP2 TROAP KLC2 TNK2 MIGA2 ENGASE RPL18A MYO18B ANXA11 APOBEC3C COPS7B SECTM1 EVL CLTC

Column: mbio.00107-23-s0005.xlsx-Table_S1B_Expression_Heatmaps-Type_I_Interferon_Genes
Genes (63): DUSP6 PNPT1 E2F4 WARS1 IFIT3 NF2 SLC1A5 NFIL3 DRAP1 ATF3 APOL3 TNFSF10 IRF1 APOL1 RTP4 IFI16 EIF1 PARP9 RELA IL6R CDC25A TGM1 IL1B IFI35 APOBEC3B CYB561 EGFR HLA-B A4GALT STAT1 BAK1 F3 CCND3 HSPA1B PARP14 AXL DAG1 HERC6 STAT2 E2F1 ISG15 NABP1 CELSR1 PTHLH ADAR ZC3HAV1 S100A9 CSF2 SPRY1 IDO1 UBE2L6 FASN GBP3 TGFB1 FOSL2 SP100 EIF2AK2 GATA3 OAS3 CLTCL1 PLAAT4 IFI44 DDIT4

Column: mbio.00107-23-s0005.xlsx-Table_S1B_Expression_Heatmaps-Integrin_Signaling_Genes
Genes (25): PPP2R5B RHOT2 PGF MYL9 PTPA IRS2 TGFB1I1 FN1 BMP2 ACTG1 VIM FLNB VEGFA ITGB4 RICTOR RHOA PXN NFKB2 LIMS2 RELA SNAI2 MYH7B TMSB10 RHOV VEGFB

Column: mbio.00107-23-s0005.xlsx-Table_S1B_Expression_Heatmaps-Ferroptosis_Genes
Genes (12): EMP1 TP53 GCH1 ANGPTL4 FDFT1 TFRC HMGCR GCLC GPX4 NCOA4 SLC1A5 CBS
